Source: Rummagene, which extracts columns of genes from supplementary tables. Genes are given as human symbols even where the study used another organism, and not in the table's order.

Genes (85): ADA, ARTN, AXIN1, CASP8, CCL19, CCL2, CCL20, CCL23, CCL25, CCL27, CCL28, CCL3, CCL4, CCL5, CCL7, CD274, CD40LG, CD5, CD6, CDCP1, CSF1, CX3CL1, CXCL1, CXCL10, CXCL11, CXCL5, CXCL6, CXCL8, CXCL9, DNER, EIF4EBP1, FGF19, FGF21, FGF23, FGF5, FLT3LG, GDNF, HGF, IFNG, IL10, IL10RA, IL10RB, IL12B, IL13, IL15RA, IL16, IL17A, IL17C, IL18, IL18R1, IL1A, IL1B, IL2, IL20, IL20RA, IL22RA1, IL24, IL2RB, IL33, IL4, IL5, IL7, IL9, KITLG, LIF, LTA, MIF, MMP1, MMP10, NGF, OSM, S100A12, SLAMF1, STAMBP, SULT1A1, TGFA, TNF, TNFRSF11B, TNFRSF9, TNFSF10, TNFSF11, TNFSF12, TNFSF14, TSLP, VEGFA
Column: Table_1.xlsx-Supplementary_Table_2-Unnamed_2

Genes (86): ADA, ARTN, AXIN1, CASP8, CCL19, CCL2, CCL20, CCL23, CCL25, CCL27, CCL28, CCL3, CCL4, CCL5, CCL7, CD274, CD40LG, CD5, CD6, CDCP1, CSF1, CSF3, CX3CL1, CXCL1, CXCL10, CXCL11, CXCL5, CXCL6, CXCL8, CXCL9, DNER, EIF4EBP1, FGF19, FGF21, FGF23, FGF5, FLT3LG, GDNF, HGF, IFNG, IL10, IL10RA, IL10RB, IL12B, IL13, IL15RA, IL16, IL17A, IL17C, IL18, IL18R1, IL1A, IL1B, IL2, IL20, IL20RA, IL22RA1, IL24, IL2RB, IL33, IL4, IL5, IL7, IL9, KITLG, LIF, LTA, MIF, MMP1, MMP10, NGF, OSM, S100A12, SLAMF1, STAMBP, SULT1A1, TGFA, TNF, TNFRSF11B, TNFRSF9, TNFSF10, TNFSF11, TNFSF12, TNFSF14, TSLP, VEGFA
Column: Table_1.xlsx-Supplementary_Table_4-Supplementary_Table_4_Discovery_of_positive_MR_analysis_results; Table_1.xlsx-Supplementary_Table_9-Supplementary_Table_9_Replication_MR_analysis_results

Genes (11): CCL19, CCL3, CCL5, CD6, CXCL9, DNER, FLT3LG, IL10RB, LTA, TNFSF10, TNFSF11
Column: Table_1.xlsx-Supplementary_Table_5-Supplementary_Table_5_Level_Multiplicity_and_PRESSO_Testing; Table_1.xlsx-Supplementary_Table_6-Supplementary_Table_6_heterogeneity_test; Table_1.xlsx-Supplementary_Table_7-Unnamed_1

Genes (10): CASP8, CCL2, CCL25, CCL27, CD5, CX3CL1, CXCL1, CXCL9, GDNF, LTA
Column: Table_1.xlsx-Supplementary_Table_10-Supplementary_Table_10_Replication_level_pleiotropy_and_PRESSO_test; Table_1.xlsx-Supplementary_Table_11-Supplementary_Table_11_Reproduction_heterogeneity_test; Table_1.xlsx-Supplementary_Table_12-Unnamed_1

Paper: PMC10808687
